Paper: PMC3480834
Source: Rummagene, which extracts columns of genes from supplementary tables. Genes are given as human symbols even where the study used another organism, and not in the table's order.

Column: 1471-2407-12-232-S4.docx-0-Ensembl_Gene_Identifier
Caption: As miR-1**4**  Additional file 4 Table S3. List of putative miR-143 targets (defined as down-regulated transcripts with at least one miR-143 7mer, 7mer-1A or 8mer seed site in their 3'UTRs)  Click here for file
Genes (103): ABAT, ADAT1, AHCYL1, AIF1L, ALDH3A2, ARHGAP18, ATG12, ATP6V1A, C1orf116, C1orf53, C6orf62, CA2, CAPRIN1, CAVIN1, CCDC97, CLIC5, CLN6, CNOT9, CRLF3, DCTD, DHRS7B, EARS2, EIF2AK3, EME1, G2E3, GALC, GID8, GNB5, GNL3L, GOLM1, GPRC5A, GXYLT1, HCCS, HILPDA, HK2, IGFL2, IL6ST, ITM2B, KAT6A, KIF3B, KLF5, KLK10, KRT80, LIF, LRRC8B, MARCHF5, MCM4, MFSD6, MIMS2, MIX23, MLLT3, MOGS, MRPL57, MRTFB, NAP1L4, NECAP1, NETO2, NSD2, NUP50, PLPBP, PNKD, PRPF19, PRPF4, PSMD5, PTBP3, PTPN11, QDPR, QKI, RAB11FIP1, RAE1, RARS2, RBM39, RWDD4, SECISBP2L, SEMA5A, SINHCAF, SLC25A15, SLC35B2, SLC39A10, SLC6A20, SRD5A1, SRP72, TAF1D, THAP6, TM2D2, TMEM214, TMEM39A, TMEM60, TMEM69, TMX4, TRAPPC8, TTC19, UBXN2B, UMAD1, USP22, USP37, USP46, UTP18, YARS1, ZC3H15, ZFP91, ZMYND11, ZWILCH

Column: 1471-2407-12-232-S4.docx-0-HGNC_Symbol
Genes (101): ABAT, ADAT1, AHCYL1, AIF1L, ALDH3A2, ARHGAP18, ATG12, ATP6V1A, C1orf116, C1orf53, C6orf62, CA2, CAPRIN1, CAVIN1, CCDC97, CLIC5, CLN6, CNOT9, CRLF3, DCTD, DHRS7B, EARS2, EIF2AK3, EME1, G2E3, GALC, GID8, GNB5, GNL3L, GOLM1, GPRC5A, GXYLT1, HCCS, HILPDA, HK2, IGFL2, IL6ST, ITM2B, KAT6A, KIF3B, KLF5, KLK10, KRT80, LIF, LRRC8B, MCM4, MFSD6, MIMS2, MIX23, MLLT3, MOGS, MRPL57, MRTFB, NAP1L4, NECAP1, NETO2, NSD2, NUP50, PLPBP, PNKD, PRPF19, PRPF4, PSMD5, PTBP3, PTPN11, QDPR, QKI, RAB11FIP1, RAE1, RARS2, RBM39, RWDD4, SECISBP2L, SEMA5A, SINHCAF, SLC25A15, SLC35B2, SLC39A10, SLC6A20, SRD5A1, SRP72, TAF1D, THAP6, TM2D2, TMEM214, TMEM39A, TMEM60, TMEM69, TMX4, TRAPPC8, TTC19, UBXN2B, USP22, USP37, USP46, UTP18, YARS1, ZC3H15, ZFP91, ZMYND11, ZWILCH

Column: 1471-2407-12-232-S1.docx-0-Gene
Caption: Total RNA was isolated with TRIZOL (**1**)  Additional file 1 Table S1. Primer sequences used for quantitative RT-PCR  Click here for file
Genes (7): ABHD5, GALC, HK2, HPRT1, KLF5, KRAS, TAF10
